Paper: PMC11184901
Gene lists read by software from the paper's tables and supplementary files (Rummagene). Names were converted to human gene symbols, whatever the organism studied; row order is not kept.

Column: bbae290.nxml-Table_2-Previous_result_d
Genes (15): ZNF311, DGKA, SCOC, ITPR1, MAGI3, BBOX1, PTPRZ1, CNPY2, TUSC3, HS2ST1, HTR3B, BCL2L15, CEP295, OLFML3, QRSL1

Column: supplementary_tables_s1_to_s70_bbae290.xlsx-Table_S49-Unnamed_10
Genes (143): SCAF8, ZNF155, HCAR1, ZNF230, MRPL43, PTK2, TBATA, PLPPR5, CALML3, COL13A1, ZNF222, IGFN1, DPYSL4, ANKRD39, AHCYL2, IFNK, SEMA4C, C9orf72, DENR, BHLHE40, ZNF235, KMT2D, RND1, FSTL1, TMEM9, TAS2R7, HECW1, FGF12, CRMP1, TUBA1B, RNF169, LPIN1, HSD17B4, PPME1, ARF3, CMTM7, CNNM4, UBAP2, FAM170A, STYK1, JAKMIP3, DRC2, TAS2R8, EVC, FGGY, HDAC9, GOPC, EBLN2, GYPC, CACNA1S, ZMIZ1, YBX3, SHISA3, STRIP2, SMKR1, ZNF234, NRXN2, SMARCAL1, HCAR3, PGM2L1, SEMA4G, USP6NL, TSLIG2, ALK, MYCT1, FKBP11, LMAN2L, BARX2, ANKRD23, C10orf120, PRSS35, GPR45, CAMK1D, ATP8A1, CELF2, SYNE1, ZNF804A, CTR9, ANO4, RPL37A, LRRC7, SFXN3, KNTC1, PRKAG1, TMEM213, KCNB2, GLRX3, TIAM2, OTOG, ABCC8, MOB3B, PRKCD, ADAMTS14, PTPRE, PLPPR4, RHEBL1, WNT10B, DMBT1, PDZD7, PRPS1L1, SLC22A11, ZNF227, ASCL5, SLC22A12, TMEM108, PKP1, PPP4R2, KDM3A, DHH, NWD2, TGFBRAP1, ZNF223, DCAF12, UBE2R2, LMBR1L, SNX18, VIP, ST14, ZNF221, WNT1, DCBLD1, P4HA3, LMO4, FER1L5, IRAG1, MAGOHB, ZNF225, TASOR2, LZTS2, CACNB2, ZNF224, CACNA1D, ZNF284, CNNM3, DDN, TAS2R9, ROS1, CMTM8, ZNF45, ZNF226, ZEB2, PHF2, TKT

Column: supplementary_tables_s1_to_s70_bbae290.xlsx-Table_S49-Unnamed_15
Genes (8): LMAN2L, CACNA1D, PTPRE, LMBR1L, RHEBL1, PRKAG1, DDN, TKT

Column: supplementary_tables_s1_to_s70_bbae290.xlsx-Table_S50-Unnamed_15
Genes (18): AIDA, CDKN2B, PSRC1, CXCL12, MTAP, PSMA5, HHIPL2, FAM177B, SORT1, PHACTR1, IREB2, TAF1A, CELSR2, CDKN2A, MYBPHL, DISP1, MIA3, BROX

Column: supplementary_tables_s1_to_s70_bbae290.xlsx-Table_S51-Unnamed_10
Genes (172): PLPPR1, BIRC2, CAMKV, P4HA2, IP6K1, PACRG, TTC33, GPSM1, SYK, MLX, ERC2, SAG, ATP6V0A1, PMF1, POLR1D, C1GALT1C1L, CD44, PMPCA, SMIM3, RAD50, ADO, POU2F1, NICN1, CCDC66, MST1, TRAIP, POGK, FADS2, NRXN3, CERKL, RGS18, COL21A1, SLC25A28, SLC35D1, GPX1, ARHGAP22, PAQR6, HLA-DQA1, PGM1, IRGM, SPMIP7, TNFSF18, YAP1, BSN, DST, NKD1, HSD17B4, SPATA13, TMTC1, DNLZ, IL12RB2, CCDC170, CAVIN1, ITGA4, WDFY4, IL12B, SNX20, EFCAB7, BEST1, PSMC3IP, EGR2, CLRN1, IL23R, UBA7, HSD17B1, CARD6, FADS3, HLA-DQB1, INPP5E, TCTA, LRRC7, CDHR4, STAT3, TUBG1, CAMSAP2, HTR3A, SHCBP1L, VHLL, LMNA, COASY, BIRC3, USP4, QKI, SLC25A44, RNF123, DAG1, C1orf141, RFPL4B, B3GNT5, HTR3B, MEX3A, PRKAA1, MST1R, AIG1, PLEKHH2, GOT1, SLC22A4, GMPPB, CEP164, SEC16A, ENTPD7, TUBG2, CYLD, ATP10D, TMEM130, IL5, TRRAP, RAB25, NAV2, THSD7B, INPP5D, TMEM79, HLA-DQA2, RNF214, PMF1-BGLAP, IKZF1, AMT, ZNF300, CARD9, FAM114A1, ATG16L1, ABCG2, RPL37, THADA, UGCG, TASOR, OVCH1, CORIN, UBLCP1, RAB3IL1, GPC6, BGLAP, SMG5, DCPH1, PPM1K, C8orf34, SPRY4, TNRC6C, PTGER4, SMURF1, NAGLU, POLR2B, RNF145, IRF1, FTH1, PHF2, KPNA7, C1QTNF9, NPL, INKA1, SNAPC4, PTPN2, GTF3A, DGKD, SYNPR, AMIGO3, SLC22A5, GLMP, AKAP12, NOD2, RBMS3, RHOA, ENTR1, TRIB1, SEMA4A, RETREG3, MCF2L2, NOTCH1, APEH, REST, DHX9, CLSTN2

Column: supplementary_tables_s1_to_s70_bbae290.xlsx-Table_S51-Unnamed_15
Genes (75): TTC33, RPL37, CARD9, RHOA, TCTA, IL5, SNX20, BEST1, HLA-DQB2, NOD2, SLC22A5, SMIM3, SLC22A4, STAT3, BSN, PSMC3IP, UBA7, FADS2, USP4, ATP6V0A1, MST1, PTGER4, SEC16A, IRF1, NICN1, TRAIP, HLA-DQA2, FADS3, PTPN2, P4HA2, CAMKV, DAG1, SAG, ITGA4, CAVIN1, ATG16L1, MST1R, GPX1, SLC25A28, DGKD, SNAPC4, NKD1, IP6K1, RAD50, MLX, RNF123, IRGM, HLA-DQB1, COASY, PRKAA1, APEH, IL12B, ZNF300, THADA, CYLD, GPSM1, AMT, IL23R, TNFSF18, UBLCP1, RETREG3, NAGLU, IL12RB2, CARD6, PMPCA, CERKL, DNLZ, NKX2-3, EGR2, SLC35D1, HLA-DQA1, INPP5E, ADO, C1orf141, CDHR4

Column: supplementary_tables_s1_to_s70_bbae290.xlsx-Table_S52-Unnamed_10
Genes (125): ARL3, CCNA2, CSRNP3, EXOSC9, LIX1, OR6K2, REPS2, LAMA4, SEPSECS, RAB18, PTPRM, SMIM43, CHPT1, ZNF804A, TRPC3, N4BP2, NANOS1, CAPN14, PDS5A, GAS1, GNPTAB, BBS7, TMEM129, OR6N2, HLTF, NELFA, ZDHHC14, RABL3, FAM53A, SUFU, GTF2E1, HPS3, OR6K3, PTCHD3, RABL2A, OR2A2, TCAF1, WBP1L, OR2F2, PATJ, OR2A14, SCOC, STXBP5L, RFPL4B, SLBP, NTM, PELO, PI4K2B, YWHAE, CYP17A1, HTR3A, NSD2, ROMO1, NEURL3, OR2A5, GYG1, TRIM8, OR6N1, NCAPH, CAMK1G, SPAG4, LMX1A, ITGA1, NEGR1, MTO1, NR2F2, GYPA, EIF3A, XDH, GALNT14, EEF1A1, SHISA3, PCDH7, OR6K6, FGFR3, PPP1R9A, MVB12B, ITPRIPL1, OR2A12, RBM12, CEP15, VGLL2, CPNE1, SNRNP200, ACTRT1, LNPEP, TUSC3, IL17F, NEBL, OXGR1, ERGIC3, MCM3, NFS1, IL17A, TRIM32, SCAND1, ZC3H12C, MYBPC1, OR2F1, HTR3B, PTPRG, OR6B1, PHF20, LRRC3B, COQ8A, ATP8A1, SFXN2, DNAJB6, CMIP, CNBD2, ANO1, RBM39, RXRG, ARL14EP, LETM1, TACC3, CDC42BPA, CD109, SPTA1, C20orf173, MNDA, PKHD1, CEP250, RHOH, OR2A25

Column: supplementary_tables_s1_to_s70_bbae290.xlsx-Table_S52-Unnamed_15
Genes (8): SFXN2, TRIM8, PKHD1, WBP1L, YWHAE, CMIP, NEGR1, ARL3

Column: supplementary_tables_s1_to_s70_bbae290.xlsx-Table_S53-Unnamed_15
Genes (179): HLA-DRB1, MAGI3, APOM, CCHCR1, HIPK1, LTB, DDR1, DDAH2, TUBB, HLA-DOA, MSH5, BTNL2, NCR3, PPP1R10, MUC21, HLA-DQA2, PPT2, PSMB9, PTPN22, TCF19, LY6G5C, MMEL1, CFB, OR2H2, WDR46, C6orf136, ZBTB22, CSNK2B, ABHD16A, PSORS1C1, DCLRE1B, HLA-DMB, ZBTB12, MICA, HSPA1A, RING1, MARCHF9, CDSN, SLC39A7, HSD17B8, VPS52, RXRB, TRIM27, HLA-C, ATP6V1G2, RPP21, CUTA, PPP1R11, COL11A2, DHX16, RNASET2, B3GALT4, HLA-DQB1, NFKBIL1, AVIL, METTL1, AP4B1, SGIP1, GTF2H4, PHTF1, OR2I1, DXO, LY6G6F, AGPAT1, RPS18, TNF, TSPAN31, AIF1, GABBR1, PBX2, DDX39B, MUC22, HLA-DQA1, HLA-DRA, HLA-DQB2, PXT1, HFE, CCR6, HLA-F, HLA-DPB1, TNFRSF14, UBD, AGER, C6orf47, MDC1, ZBTB9, LY6G6C, VARS2, KIFC1, RNF5, TRIM31, HLA-DMA, MUCL3, HLA-DRB5, CLIC1, VARS1, BCL2L15, TRIM39, ABCF1, WHR1, POU5F1, HLA-G, TSFM, AGAP2, C4B, DAXX, NELFE, TSBP1, MOG, PSMB8, PSORS1C2, CASP8, NRM, LTA, HSPA1L, ATAT1, SYNGAP1, HLA-DOB, ZFP57, POLR1H, LY6G5B, HLA-A, ZNF311, TNXB, ATF6B, C2, PPP1R18, PRRT1, SFTA2, RSBN1, MPIG6B, HLA-E, MRPS18B, BAG6, CYP27B1, NEU1, BRD2, TAP2, FKBPL, PFDN6, FLOT1, MAS1L, GPSM3, GNL1, CEP43, TAPBP, C4A, TTC34, MICB, PSG1, HLA-B, NOTCH4, OS9, TRIM40, SLC44A4, EHMT2, EEF1AKMT3, OLFML3, PRR3, HLA-DPA1, VWA7, GPANK1, HSPA1B, LSM2, TRIM15, PRRC2A, RNF39, C6orf15, TRIM26, OR5V1, EGFL8, LY6G6D, TAP1, SAPCD1, LST1, RGL2, CYP21A2, IER3, PHF1

Column: supplementary_tables_s1_to_s70_bbae290.xlsx-Table_S54-Unnamed_15
Genes (158): AGER, VARS2, ZSCAN16, CUTA, MUC21, SLC44A4, ZFP57, ATF6B, HLA-DQB1, PBX2, RING1, VARS1, AGPAT1, LY6G6C, SFTA2, HLA-DOB, DDX39B, PSORS1C2, ZSCAN9, GTF2H4, IP6K3, MSH5, HSPA1L, NRM, APOM, NCR3, PPP1R11, HLA-E, EGFL8, HLA-DRB5, GPANK1, RPS18, SH2B3, RNF5, FKBPL, RNF39, DAXX, C6orf136, ERBB3, PPT2, TAP2, HLA-G, YRDC, VPS52, H2AC6, CLEC16A, HLA-DQB2, CNPY2, NELFE, C4B, LST1, MUC22, RPS26, ALDH2, LTA, HLA-DRB1, IER3, MDC1, DDAH2, COL11A2, HLA-DMA, TSBP1, PSMB8, CYP21A2, POLR1H, H2BC5, ZKSCAN4, OR2B6, WHR1, LY6G6F, TRIM31, GPSM3, ZNF165, GABBR1, PSORS1C1, HLA-A, BTNL2, TNXB, MUCL3, ZBTB22, TUBB, HLA-DPA1, MICA, ATP6V1G2, PFDN6, PSG1, SUOX, PPP1R18, CLIC1, AIF1, ZNF311, SLC39A7, OR2H2, NOTCH4, BAK1, HSPA1A, LTB, BAG6, POU5F1, TRIM15, HLA-DPB1, HLA-DRA, PRR3, TRIM26, LSM2, HSPA1B, TCF19, IL7R, HLA-DQA2, SAPCD1, PHETA1, BRD2, FAS, C6orf47, C2, MICB, TAPBP, HLA-B, C4A, DXO, H3C6, NEU1, EHMT2, TAP1, PRRT1, VWA7, ABHD16A, DDR1, ITPR3, SGF29, TNF, CFB, LY6G5C, FLOT1, TRIM10, PSMB9, LY6G5B, PTPN22, PGBD1, ABCF1, HLA-F, HLA-DOA, DCLRE1B, HLA-DQA1, SYNGAP1, NFKBIL1, MPIG6B, PRRC2A, ZBTB9, ZBTB12, DHX16, OR2I1, LY6G6D, HLA-DMB, CSNK2B, PPARG, CCHCR1, TRIM39

Column: supplementary_tables_s1_to_s70_bbae290.xlsx-Table_S55-Unnamed_10
Genes (157): ACCS, ME3, CENPU, ACAP2, KLHL24, PKNOX2, FTO, ACCSL, GULP1, CSK, GATA3, RBMS1, ITGB6, CENPE, KCND2, PXDC1, RNF212, ZNF615, ZNHIT1, PPARGC1B, TLR5, MAEA, ZNF350, ETV6, CSGALNACT1, IFT22, TGFB3, GJA3, BBS7, SEMA7A, PLOD3, ZMYM2, KAT6B, RXFP2, CPLX3, CDKN2A, TACC2, KLF6, MTUS2, MANBA, QRSL1, SLC9B2, SPON2, GSN, ZNF577, ARID3B, TTC23L, SCRN3, CPED1, TCF7L2, CNTRL, CYP1A1, NLRP10, CMC1, LCN1, CYP1A2, UBL7, PKD2L1, HTR3A, MRPS2, CISD2, FGFRL1, SAMD8, ULK3, TMEM108, CDKAL1, METTL13, RPGRIP1L, EXOSC9, GPR155, EDC3, TIGD6, STC1, RAI14, KCNN2, TUB, IFRD1, ACTL7A, HTR3B, ZCWPW2, CRMP1, RBPMS, PIERCE1, CCDC81, BASP1, HUS1B, MAP1B, SLC26A2, FPR3, CDKN2B, FPR1, LSMEM1, LMAN1L, FGFR2, SUSD4, CWF19L1, BATF, TMEM268, ING3, ZNF614, ERG28, TSPAN12, CSF1R, ZNF432, BLOC1S2, AP1AR, SLC9B1, EXT2, DAOA, BFSP2, RTN4IP1, CLK3, OBP2A, CLDN15, NCK2, MOGAT3, ZNF649, HMGXB3, FLVCR2, CHUK, CERS6, ZNF613, BTBD16, OR10A6, NLGN1, CNTNAP2, C4orf50, RNF169, CAMTA1, CTBP1, TAF3, OR10A3, MCF2L2, DUSP29, JAKMIP1, ALPK1, PRDM2, UBE2D3, PDE6A, IFT43, TSPAN8, RNF144A, SMIM43, GTF2E2, WIPF1, EIF3F, SCAMP2, KLHL6, TTLL5, IDUA, BDH2, GRIA1, DNM3, ADAMTS16, PAEP, PPP1R26, FIS1

Column: supplementary_tables_s1_to_s70_bbae290.xlsx-Table_S55-Unnamed_15
Genes (25): ITGB6, CDKAL1, CRMP1, CENPE, BLOC1S2, CDKN2B, CWF19L1, BDH2, SLC9B1, CISD2, CENPU, JAKMIP1, CAMTA1, EXT2, CDKN2A, RPGRIP1L, FTO, MANBA, PKD2L1, UBE2D3, TCF7L2, UBL7, CSGALNACT1, TSPAN8, C4orf50
